Source: Rummagene, which extracts columns of genes from supplementary tables. Genes are given as human symbols even where the study used another organism, and not in the table's order.

Genes (8): CRYAB CSRP1 CSRP2 LASP1 NUMA1 PDLIM7 RTRAF SYNPO
Column: nihpp-2023.06.28.546870v1.pdf-24-DES

Genes (8): ENO1 MVP NEXN NPM1 NUP153 SUN2 SYNPO2 YBX1
Column: nihpp-2023.06.28.546870v1.pdf-24-CALM1

Genes (6): PALM2AKAP2 PRKDC RAN RBM14 RFC5 SSBP1
Column: nihpp-2023.06.28.546870v1.pdf-24-Unnamed_9

Genes (7): AR CDKN1A COL1A1 PLOD2 PYCR1 RPLP0 TGFBR1
Column: media-1.pdf-17-RT-PCR_primers_human_and_mouse_
Caption: membrane blebbing and micronuclei (MN) formation (collectively referred to as "nuclear abnormalities") (Fig. 1A-C; **Fig. S1A**)

Paper: PMC10327063
